Gene lists read by software from the paper's tables and supplementary files (Rummagene). Names were converted to human gene symbols, whatever the organism studied; row order is not kept.

Genes (17): CCR10, CXCR2, CCR4, CXCR6, CX3CR1, CCR8, CCR2, CXCR3, CCR3, CXCR5, CCR7, CCR5, CCR6, CCR1, CXCR4, CCR9, CXCR1
Column: v1.xml-Table_1-Name

Paper: PMC3979928
